Paper: PMC11782603 (part 3 of 3)
Source: Rummagene, which extracts columns of genes from supplementary tables. Genes are given as human symbols even where the study used another organism, and not in the table's order.

Column: 41467_2025_56303_MOESM5_ESM.xlsx-3_AssemblyStateCompare-phSEC-HCT
Genes (335): HDAC1, IGF2BP1, AP3D1, KLC3, NEDD4L, IMPDH2, RCC1, DAXX, CBL, MAP2K4, STUB1, FTH1, EPB41, BCL10, PALLD, MLLT1, GYS1, PSMC4, LIG3, CSNK2B, ATIC, FOXK2, KCTD3, UFL1, GIGYF2, SAAL1, PCF11, HDLBP, TCF25, TNIP1, TAB1, PALM2AKAP2, CCZ1B, STBD1, MAD1L1, HLA-A, OTULIN, TNIK, RANBP3, ASPSCR1, GNAS, PIK3R2, INPP5F, IGF2R, MED24, RAN, PLIN3, STAM, CLASRP, MRPL9, MLF2, GDI2, DCBLD2, MT2A, STRIP1, HTRA2, MARS1, ESRP1, PGM2L1, FHOD1, NPLOC4, G3BP1, DDX23, UMPS, CUL4B, ARL2, PSMD2, DNAJA1, ANXA1, EIF6, SNTB2, CTNNB1, RPTOR, ATRX, XPO1, PRRC2C, ARFIP1, WDR43, FCHO2, IVNS1ABP, EIF4EBP2, EREG, BYSL, RBM39, CREBBP, MAPRE3, ARL2BP, RBCK1, CDC42BPG, PTGR2, POLR3C, LMNB2, HUWE1, SEC22A, FLNC, CPSF3, ITGA2, ANAPC4, OSBP, EPPK1, GIT1, PNPO, RIF1, AMOT, SPG21, CAD, PGM2, SEC31A, SKIC2, PAFAH1B2, VIRMA, TSSC4, C2CD2, SEC23IP, KRT8, HECTD1, RMC1, ATRIP, RTKN, SAMD4B, OTUD4, TBC1D15, TCOF1, TMPO, RALGAPA1, SPDL1, PARG, NOLC1, NDRG2, CTDP1, FTSJ3, PSMG1, R3HDM1, JPT1, RNF20, ZC3H18, ANP32B, RCOR1, ERBB2, CLIP2, LSM12, AP1M2, RIN1, TERF2, MAGED2, KIF4A, ARHGAP29, ADGRE5, CLASP2, IRF6, GSR, KMT2C, MYCBP2, SMARCA5, RTN4, GTF2I, TPD52, ZNHIT6, SRSF11, TBC1D4, TEX264, AKAP1, CCDC97, CCAR2, PGM3, ITGB4, RER1, PCYT1A, FASN, DBR1, KLC2, EEF2K, EMD, SRSF7, STARD10, VPS13C, SEC22B, GCC1, RAD18, DHX16, HAUS6, WDR59, HNRNPUL2, CDK2, PATL1, KRT1, TRIM47, PPP1CB, SORT1, ARK2N, CFL1, CIT, TBC1D9B, MAP2K2, CDKN2AIP, RPL37, SMARCC1, DNM2, CTTNBP2NL, AEBP2, RNASEH2A, SNAPIN, RAPH1, RANGAP1, MOCOS, TOR1AIP1, GGA3, ZZEF1, MID1, UBR1, PTPN12, HSPH1, ARHGEF16, ASH2L, ARHGEF12, RAB11FIP1, ISCU, PKM, PIK3R4, ANXA2, SKP1, EIF2AK2, IARS1, TPD52L1, BAG6, RPRD2, PRKAR2B, TRIM72, HSPA1B, TRA2B, HNRNPA1, MAP3K7, ZMYM3, SLK, NFKB1, CHAF1B, BTF3, ANKRD17, FOXK1, CDC26, NMT1, CDC37, MDP1, MARCKS, WDR77, NIPBL, LARS1, HNRNPK, HCFC1, PSMF1, ZNF574, NCBP1, HNRNPD, EPRS1, SUDS3, DSP, MAP1B, PPP1R12A, SMC4, TRMT112, SPINDOC, LMNB1, PSIP1, MADD, PPME1, SF3A1, DCAF8, APRT, SEC14L2, YJU2, PRKCI, CSRP1, RPLP2, MSH6, PSMD1, ADD2, KARS1, KPNA2, WRNIP1, RPRD1B, DMXL2, VPS13B, HERC1, RB1, RPS17, PDHA1, HNRNPUL1, EPS8L2, ATXN2, CHTF18, UBAP2L, U2AF2, DSN1, USP11, EML4, SRSF1, SRA1, CCDC25, CAP2, TLE4, PDS5B, LRBA, POLR2A, DLG1, NAA30, NAB2, PBDC1, ACTL6A, DDX55, STRN3, DCP1B, EPN1, MIOS, SOS1, TONSL, EHBP1, HDAC2, MAGI3, NUCKS1, HSPA4, ANKS1A, RPS6KC1, UBXN7, UBA5, HIRIP3, NUP155, ADD1, HDAC4, PHF6, HSPA8, CDK12, IRF2BP2, CD44, TPD52L2, PSMC1

Column: 41467_2025_56303_MOESM5_ESM.xlsx-3_AssemblyStateCompare-phSEC-HEK
Genes (257): TACC1, ESF1, XPO1, RIPK2, U2SURP, ERMP1, DCTN6, BABAM1, SCRIB, PRKAR2A, SRSF1, DTNBP1, RANBP3, R3HDM1, ARHGAP29, RACGAP1, PPM1F, SURF6, WDR7, SORBS3, MTMR9, SEPTIN2, SACK1D, RSRC1, BCKDHA, HEATR5B, PRPF38B, WDR43, EPB41L3, RAMAC, UCKL1, RIPOR1, SLC4A7, SBNO1, CTPS1, CTNNA1, RPS6KA5, RBM4, PCYT1A, NEK9, PSMC4, CFL1, PSIP1, YAP1, PI4K2A, RPS6KC1, SCAF4, PDS5A, PRKCI, DSP, PPP1R10, FOXK1, USP15, ATRIP, FDX1, RNPS1, MARS1, WDR44, CCDC186, BAP1, SLC4A1AP, EIF3G, NUP88, ARHGEF11, LARP1, KLC4, BICD2, CAVIN1, RANBP10, FCHO2, RBM39, QSER1, PHKA2, USP9X, CDC37, FRYL, FKBP3, LAD1, SIPA1, DDA1, CREBBP, USP33, IRF2BPL, FRMD8, EDC4, MON1A, PFKL, IMPDH2, ATXN7L3B, MON2, RALGAPA1, DTL, PACC1, LRBA, ZNF579, BCLAF1, PDE5A, PRKD3, TCF25, AMOT, SLC35F6, PGM2L1, NSMCE3, FIP1L1, MAP4K2, FERMT2, AP3D1, MED1, WIPI2, BCKDK, VAMP2, WDR11, ESYT2, TPMT, PPP4R2, GGA1, MAGED2, OTUD4, AP3B1, GIT1, AKT1, SMPD4, BAIAP2L1, DBNL, NEFM, HELB, NOLC1, ITSN1, RAF1, IARS1, EIF4ENIF1, LRWD1, ACSS2, PPP6R2, ZMYND8, ARID3A, DCP1A, AHNAK, SLIRP, STX12, ZNF768, NELFE, NCAPG, PPP1R14A, DCAF8, RAB3GAP1, TERF2IP, WRAP53, GPS1, GEMIN2, GMPS, TMX1, CHEK1, NSRP1, TCOF1, POLR3C, RPLP2, GAPVD1, EHD4, USP28, LLGL1, CLIP2, HSPA8, UBE4B, WRNIP1, ARFGEF2, SEPTIN7, NAP1L1, SMARCC1, CAMKK2, IRF2BP1, FNDC3B, N4BP1, MOCS3, HDAC1, RAB11FIP1, SUB1, UBL7, WNK1, POGZ, BYSL, PSMD1, WNK3, SLC38A1, IGF2BP1, NBN, GSK3B, GFPT1, QRICH1, CDC42BPA, CCNK, RPS6KA3, RABGAP1L, ACTL6A, SAMHD1, RAD50, RTN4, LUC7L, IRS4, MTDH, MORC2, USP47, MAP2K7, HOMEZ, TTF2, ATRX, HELLS, EHBP1, CSTF3, PDXDC1, NCOR2, ITPRID2, DPYSL3, UBAC1, SPG21, TRIM24, ASH2L, LSM14A, TAB1, MYCBP2, FLII, PKN1, GIGYF2, CNOT12, GTF2F2, LSM12, WDR4, EPHA2, WAC, DUSP9, BAG2, PTK2, NUP214, TTC33, USP24, MIS18A, PGRMC2, DDB2, DNM1L, LMNA, MAGI3, CARMIL2, TMPO, ESYT1, ZC3H18, MYH9, ADD3, BCAS3, OSBPL11, TBC1D9B, SSRP1, MVB12A, SMAP2, ZFYVE16, PDHA1, RNF20, HSPH1

Column: 41467_2025_56303_MOESM7_ESM.xlsx-5_Response_groups_7A-B-All_Genes
Genes (1169): FRYL, CBX3, TRIM25, STX10, TIMELESS, DOCK7, NPM1, UNG, NUCLEOLIN, SYMPK, RNF113A, RBM10, EXOC1, IGF2BP2, INTS12, TPBG, AP3B1, UFL1, RPS6KA1, PAPOLA, CAMK1, LBR, TUSC1, USP24, PDIA6, MTMR2, HDGF, DIAPH1, MAPRE3, RPL4, HMGA1, VPS26B, FANCI, GEMIN4, HS1BP3, COPA, SCFD1, JUP, POLA2, GSDMD, SLC1A5, STAT1, ADAT3, CUX1, NOP2, HACD3, KDM5C, DLGAP5, NOP58, PUM1, ABI2, BRAF, SNX17, ATP2B1, DNAJA1, NAP1L1, RBM39, RAD21, THRAP3, BRD8, SLC29A1, NSFL1C, ZYX, HDGFL2, RETREG3, CTR9, RPL34, CLCC1, PRKAR2B, RRAS2, BUB1B, YAP1, CIAPIN1, MFF, HOMEZ, DARS2, FNBP1, PCNP, MAGED2, SPAG5, DCK, MICALL1, HSP90AA1, PRKDC, NF1, DNMBP, ARHGAP18, ARHGAP12, CARHSP1, WIPF2, RALBP1, EPS15, BET1, EIF3D, GAPDH, PGK1, TBC1D10B, STK38L, FOXO3, FLAD1, GPATCH8, DBN1, MVD, EHD1, CHCHD3, CDC42EP1, GDA, MCM2, PLA2G4A, SON, EXOSC9, PTK7, DYNC1LI1, WFS1, CCT3, SRSF6, RNPS1, GGCX, KLC3, RAVER1, PSMF1, DENND4C, CDS2, AGAP1, HSPB1, WDR47, EPPK1, KCTD12, CAST, SMARCC1, CYB5B, GFPT1, PHB2, ADD1, SBF1, TIAM1, SCLY, PKN2, KGD4, MSI1, TRMT112, ATP11C, BCR, PPIL4, EIF4A3, RPS6KA4, SRF, TMCO1, RPS6KA3, CDK12, MIA3, DDX54, PSMA2, REPS1, EIF5B, SRRM1, NHERF1, BIRC6, SH2D4A, HNRNPH1, ANAPC1, STRN4, CTTN, USP7, GATAD2B, PRRC2C, HSPBP1, MYO9B, SUMO2, CDK2, LYAR, MEPCE, MAP2K2, SIPA1, ARCN1, UBAP2L, ZNF316, MMACHC, PPM1G, PTDSS1, OCLN, DPY19L1, POLR1G, PXN, TOM1, BBLN, GMPS, RNF214, CKB, PDCD5, ITSN2, PSAT1, C11orf58, UNC45A, SMN2, ZMYND8, HEATR6, SPAG9, PML, NOB1, NFKB2, USP4, TSC1, PALLD, WAC, PPA2, TLK1, PABIR1, BOLA1, TLE3, PSMD11, CLUH, ASPSCR1, VDAC1, MYH10, RBM27, USP5, PFKL, GTF3C2, PUM2, TLE1, PSEN1, SKA3, DHX9, ERRFI1, ARID1A, PCYT1A, ARFGEF1, GPAT3, OGA, CHLSN, EIF4B, COPB2, ANKRD10, RANBP9, SNX1, ABLIM1, RBM8A, TCEA1, LRBA, PPP1R14B, HIRIP3, PDCD4, BSG, ARHGEF1, FLNB, BRD3, CWC22, RAB3GAP1, HECTD4, GMPR2, AHNAK, CD2AP, SET, EPB41L2, RBM12, OSBPL11, DENR, ACIN1, EXOSC5, EIF3K, MTOR, EI24, MYBBP1A, MLF2, PRPSAP2, RPL12, HAUS6, EIF6, REEP4, LRRFIP2, CARMIL1, ANP32B, ACBD3, WDR77, RPS27, THOC2, MRTFB, PGM2, ALDOA, HSF1, GOLGA5, CHMP7, NANS, RPP38, PROSER2, PAK1, NT5C, RAD23A, IQGAP3, ABI1, RNASEH2A, DDA1, CLASP1, SETD1A, STIM1, TRRAP, TACC3, OSBP, GPI, TGOLN2, DGCR8, FUBP1, S100A11, SETX, PAK4, CCT4, ZFYVE16, LRRFIP1, MIER1, PRKCA, DR1, CAMSAP3, PRKAA1, PPP1CA, ROCK2, NOLC1, DOCK5, EIF2AK4, HNRNPK, ACTL6A, EMD, SHTN1, ITPRID2, PPP1R10, SLC4A2, PRKACA, RANGAP1, CSNK2B, FTO, ATG4B, ESYT1, RTN4, CTNNB1, VPS50, BOD1L1, TRIM28, UBR5, EIF3J, EPN1, WASHC2A, PABIR2, NOP14, DNAJC2, PLCB3, UBE2O, NDC1, LEO1, WDCP, RPS6KB1, DLGAP4, ATP5F1B, RCAN1, FLII, CD2BP2, TRIOBP, CLASP2, TRAFD1, CERS2, DSN1, TRIM33, SLC20A1, RPAIN, NUP210, CXorf38, RB1, PDAP1, TMPO, NOTCH2, PRRC2A, MTA3, HACL1, GTF2F2, PEX14, HLCS, MAP1B, CHAMP1, LSR, TMX1, FAM114A2, IGF1R, APEH, DNAJC5, WDR44, RANBP1, PTPN12, SRSF11, SNX12, PTGFRN, RAD23B, SGPL1, PDS5A, RBM33, SNX2, KIF1C, PLEKHF2, RABEP1, SPR, ASAP1, SEPTIN7, PTDSS2, SLK, SYVN1, SKIC2, GPRASP2, HDLBP, DYNC1I2, GTPBP1, RBM17, MDH1, FOXP1, CDK7, ATXN2, MAP2K1, PTK2, YWHAQ, TPR, ACAP2, MAPT, VCL, TBC1D5, UBTF, CTNNBL1, ZRANB2, TBC1D15, EIF4G3, SMARCA5, AHSG, CAD, IGF2R, USP10, KIF21A, NRF1, SGTA, ZBTB21, PRKCD, ATG9A, IGF2BP3, ZNF768, STX7, MMS19, COG3, TXLNA, TP53BP1, NRBP1, RBM26, MED8, PPAN, PGRMC2, MPZL1, TSNAX, PPP1R7, DNPH1, TNIK, DSTN, TCF25, EIF4G1, BBX, DUSP9, ARID1B, CXADR, SDAD1, POLD3, SUGT1, PARVA, CRKL, PSMA6, BLVRA, RASAL2, MSH6, PTGES3, TWF1, ARL2, COG7, CALD1, NUP62, LIMD1, ANP32A, NCBP1, STX12, SACS, PLCG1, PCBP1, U2AF2, SRP72, POLA1, GNL1, CHD1L, PSMB7, IWS1, DOCK9, NAP1L4, NFKB1, MET, USP8, DNAJC9, CIC, DYNC1LI2, GOSR1, SEPTIN2, MARCKS, BAG3, SERBP1, SMC5, PRCC, CSDE1, PEA15, METTL14, PRKAR2A, RPLP2, ACACA, SRRT, ZNF609, BORCS5, TMEM115, ZNF318, ACTR8, PSMD2, NCAPH, PAICS, PTPRA, HP1BP3, PPP2R5D, YEATS2, CUL3, STIP1, NCAPD3, MYH9, KIAA0930, NCAPH2, KNL1, C17orf75, BACC1, USP15, HLA-A, HSPA8, BRD4, MAP2K4, TBC1D22A, BAZ1A, GTF2F1, TPD52L2, ATN1, PSME3, NOM1, TXNDC9, RPRD1B, DPF2, RB1CC1, SLC12A2, KDM3B, MED24, SHMT2, HTATSF1, CUL4A, DDX20, POU2F1, ITGB4, VPS4A, IRF2BPL, SLC6A15, IQSEC1, FIP1L1, TWF2, HTT, MON2, DNAJC19, SZRD1, EZR, CANX, HSPA1B, KNSTRN, PHF6, DDI2, ARPC5L, KIF4A, FAM91A1, EIF2A, KLC2, HECTD1, MOCS2, BAG2, YWHAE, RPS2, DCP1A, KLC4, PA2G4, MRE11, GBF1, RCC1, TOMM70, EIF3F, AKT1S1, HADHA, TMEM201, YTHDF2, ARHGAP35, RPL14, BAIAP2, VAPB, SELENON, MAP7D1, ESPN, BRD2, SPTBN1, ILF3, MAP3K7, TKT, ADAM9, CHEK2, RRP1B, DNMT1, NHLRC2, CTU2, NEFM, SCRIB, DAG1, MBOAT7, SLC12A7, MAP4K5, BCAP31, TBC1D9B, DDX21, PHKB, RPL31, EIF3B, NUP188, KIF11, ARFGAP1, PTBP1, AKAP8L, EIF4ENIF1, CPSF6, FNDC3A, ANKHD1, DDX24, GTF3C1, RPA1, DHX36, TRUB1, NAA10, HDAC2, RPL17, MLLT1, CAP1, DSP, NUP98, RPS6, PELP1, UHRF1, SUPT6H, PFDN4, RAN, RBM4, LNPK, AKAP1, ARL3, BCL2L2-PABPN1, LRCH4, SDE2, PEBP1, RIF1, TTLL12, G3BP1, TERF2IP, SQSTM1, ARHGEF7, DNM2, TTC33, RANBP2, CEP55, LGALSL, HSPA4, CXXC1, ATF7IP, MTMR1, TRMT1, CEP170, RXRA, CNOT4, BCL9L, HMG20A, CPSF3, AKAP13, KIF15, SLC39A14, USP14, CCDC6, SH3BP1, H1-10, DCUN1D5, PGAM1, TPD52, DDX23, STAT3, ACLY, CEP85, RPUSD2, MATR3, UNK, IRS4, CPNE3, PDXDC1, NUFIP2, ABL2, RCHY1, RRM2, DMAP1, CAP2, CLIP1, WARS1, UCHL3, PDZD8, RFC1, TELO2, TP53BP2, QARS1, WNK1, NCOA3, TJP2, TARS1, PDHA1, SAMHD1, MAPK12, APIP, SLMAP, EHD4, TMF1, MIA2, NASP, PDE12, TSLIG2, SSH3, ZC3H15, TAF6, KTN1, ABCC4, SCAF8, DHCR7, MAP2K3, MARK2, PTMA, SH3KBP1, ELP1, BCLAF1, BAP1, RABEP2, ARHGAP29, MCM6, ATL1, OSBPL3, GINS2, ATXN2L, BCL2L13, EDC3, API5, SYAP1, COG1, TALDO1, DAXX, CHMP2B, TLE4, DCAF6, PARP4, ASPH, VPS35, CHD3, SNW1, NCAPD2, PARN, ROCK1, PNPLA6, MTA1, SCYL2, SEC31A, NRDC, TPI1, CNOT3, CDK13, VCP, GATAD2A, BET1L, CFDP1, CDK1, FANCD2, SF3A1, UBA6, SCAMP3, HARS1, RSL1D1, UBA1, EPS15L1, LASP1, DNM1L, TMEM245, PPIP5K1, NBN, RAB1A, MCM4, CDC23, MAP1A, CHD8, SMARCD2, CCDC167, TRIP10, MSN, HERC2, MYO18A, BPTF, SLC35B2, ZC3HC1, DUT, ABRAXAS2, PRPSAP1, AMFR, ATP2A2, MAP3K4, ERC1, SCAF4, NAPRT, PSIP1, ANKZF1, ARL6IP4, NUP160, GSE1, GOLGA3, PACSIN3, FLNA, HNRNPU, NUDC, ARHGEF18, EIF3H, RABGEF1, ACSL3, MAPRE2, BCL2L12, IREB2, EGFR, GOLGA4, H1-4, SRRM2, CRK, FKBP15, DCAF15, PWP1, CLEC16A, PRKAB1, RNF14, PPFIBP1, ACTB, STT3B, TP53, OPTN, BAG6, TJP1, RAI14, TMEM230, PPP6R1, SMARCA4, SLIRP, XPO6, FHOD1, CDK9, NLN, CD276, SF3B2, PBDC1, TAGLN2, DIS3, HGH1, RPL18A, TRIP11, AKAP12, NUP50, CHAF1A, RING1, EIF5, DESI1, XPO4, CCDC85C, CMTR1, TBCB, ARHGEF2, ARHGAP1, NKIRAS2, SNTB2, PAXX, WASL, RRBP1, TSSC4, AFDN, PTS, SEC16A, PIAS1, TOP2A, SMC4, MCM3, NUP93, RPS3, RPP30, RELCH, STK26, NEK1, NELFB, XRCC6, FOXK1, SSR3, LIMA1, ABCF1, APPL1, MED14, WAPL, HNRNPD, NELFE, GIT2, UMPS, MED12, NCOA2, LDHB, TRIP12, RPS8, LSM8, OTUB1, CCNK, POLDIP2, TADA3, FASN, MTDH, BCAR1, SNX4, PRKAR1A, INTS1, OTUD4, INTS8, GRIPAP1, PAGR1, ASH2L, MIEF1, KPNA2, NUF2, ZNF638, TFIP11, SRGAP2, ATG16L1, YTHDC2, PAK2, PPFIA3, NPLOC4, ZCCHC8, HAT1, SIRT6, LARP1, SMARCC2, PAM16, TEX264, SLC4A7, NUP153, ARPP19, UGDH, VDAC2, EDC4, NEK9, SPTAN1, EPB41L3, UBR4, ECPAS, LRCH1, OSTF1, ELAC2, PGRMC1, CHTF18, LMNA, LMNB1, RPS3A, LIG1, OCIAD1, DUS2, NME1-NME2, C2CD5, CTNND1, CLNS1A, PPP6R3, EIF2B5, HSP90AB1, PSMA5, TRAPPC12, ATP13A3, EPHA2, CCAR1, CCDC86, LSM14A, WDR4, DCAF1, HEBP2, STK11IP, CLTC, MAT2B, HUWE1, BICD2, PCBP2, CNOT2, ERCC6L, CHD4, DOCK1, TCOF1, SEC61B, ANAPC2, THOP1, TSC2, NUMA1, FNBP4, AP3D1, NAA15, MORC3, SND1, MACF1, MED1, MEA1, C9orf78, EIF4G2, SEC62, CDAN1, EBAG9, GART, ARK2N, ITGA3, RBBP5, NCAPG, NIBAN2, CHAF1B, GRK2, KIF5B, SAP130, FAF1, KIF1B, RO60, PNP, OGFR, EEF1D, LUZP1, SLC3A2, RAF1, ZMYM4, TFG, CARS1, NMT1, CKAP4, PGM3, PGM1, ALAD, KIF1A, GORASP2, SKP1, EEF2, SIRT1, SERINC1, PFKP, STK10, NUCKS1, COPE, GPN1, RPTOR, MAP4K4, WDR26, TMX2, AFTPH, RAPGEF2, CDC5L, ATR, STIM2, ESRP1, DFFA, NSUN5, LRRC47, DKC1, DPYSL2, KHSRP, MCMBP, PI4K2A, TXLNG, SRSF2, SGPP1, PDLIM5, MYO6, RNF20, LUC7L, SEPTIN9, HARS2, POP5, IRF2BP2, VANGL1, EIF3G, STARD3NL, MAVS, ITGA5, PI4KA, STMN1, VCPIP1, UBAP1, CTPS1, IRS1, GTF3C3, BRAT1, TIMM8A, TTK, YRDC, UBXN1, FTH1, LARP7, INTS3, ESYT2, SLC19A1, HNRNPA1, CD44, UBL4A, PBRM1, SF1, CHORDC1, BRAP, YBX1, RBM7, NPEPPS, SIN3A, SLC39A7, RNF31, AKAP11, FBXO6, CCT8, PEX19, ENO1, ANLN, DYNC1H1, PDPK1, IRF3, TOE1, SLC16A1, POP1, BABAM1, EEF1B2, SEC63, SNX3, EIF3A, LAMTOR1, YBX3, DDX39B, THUMPD1, PSMA3, RAD9A, SLC16A3, DIDO1, DDB2, HPRT1, SSB, COASY, METTL16, ABCC1, ZC3HAV1, CSTF3, EIF3C, U2SURP, DTD1, SEC22B, CCDC97, CTNNA1, STUB1, MARCKSL1, GSS, LMNB2, RPLP0

Column: 41467_2025_56303_MOESM7_ESM.xlsx-5_Response_groups_7A-B-B_gNS-phHCT
Genes (305): BAG3, PKN2, DNMT1, ANKRD10, NOP58, LIMD1, PTK2, ALDOA, TXLNG, MYO6, USP24, JUP, GIT2, BET1, EIF4G1, DSP, RPS6KB1, TRRAP, LGALSL, USP8, SRRM1, RELCH, CLASP1, EIF4B, EIF3A, ERRFI1, GPN1, INTS12, OPTN, GTF2F2, ATXN2L, KDM3B, ARPC5L, HSF1, COG7, FLII, ACACA, VCL, NUP50, EDC4, SMARCD2, GFPT1, C2CD5, TERF2IP, MDH1, EIF4G2, HARS1, PRKAR1A, TBC1D5, ARL6IP4, PPP6R1, TWF2, RAD23B, MYO9B, BET1L, MSN, UBE2O, NT5C, YBX1, RB1CC1, RPTOR, UBL4A, GAPDH, ENO1, NPLOC4, IRF2BPL, AMFR, EBAG9, LRCH1, RAVER1, ACAP2, DAG1, POLA1, CHMP7, NMT1, ATG16L1, NUP160, DNM1L, PTGFRN, BBX, NPEPPS, NUFIP2, TMX1, CDK9, STMN1, PALLD, HDGF, THRAP3, SLC35B2, APEH, LRBA, PDLIM5, ZFYVE16, RNF31, LYAR, CAD, ACTB, EPN1, PAK1, NOP2, GOSR1, EIF5B, PRKCD, KIF4A, RAI14, PDXDC1, EGFR, TRUB1, GTF2F1, BICD2, MATR3, PSME3, CEP170, NEK9, DOCK5, UBR4, OSBPL11, DYNC1LI1, PLEKHF2, TPD52, FIP1L1, GSS, ADAM9, TSC1, LIMA1, WARS1, ELP1, SELENON, USP7, IRS1, TPD52L2, OGA, MAP4K4, SRSF11, TRIM33, TPBG, CLASP2, OSBPL3, MVD, HEATR6, PDZD8, FASN, ZC3HC1, VANGL1, RPS6KA1, MACF1, DYNC1LI2, CAST, EXOC1, MYO18A, TPI1, NCAPD2, SETX, NCBP1, PRKAR2A, RPA1, GTF3C2, TRIP10, KLC2, HACD3, TJP1, SH3BP1, GOLGA4, OGFR, MRE11, PPP1R10, RPP30, ZYX, DCAF6, NLN, DDB2, CCDC6, GPAT3, VCPIP1, NRDC, SLC12A7, AKAP11, PARVA, FOXK1, CARS1, FAM91A1, TMPO, MRTFB, CTNNA1, MED1, PTMA, PAXX, CTNND1, SPAG9, TRIM28, CNOT2, KIF21A, PI4K2A, LRRC47, EEF2, THOP1, GBF1, YRDC, RPS3A, EIF2AK4, FLNB, MIA2, IQGAP3, TMEM230, HDGFL2, TGOLN2, DR1, MYH9, DENND4C, SGTA, PPFIBP1, NUP153, G3BP1, CIC, CLIP1, NUP62, HOMEZ, SQSTM1, MCMBP, BIRC6, COG1, UFL1, KPNA2, EIF4ENIF1, TCOF1, PRKDC, PML, STAT1, TALDO1, SCRIB, MED14, CTNNB1, ANAPC1, EEF1B2, MCM2, MCM4, ARHGEF1, CBX3, SH2D4A, IGF2BP2, NSFL1C, MTOR, ARHGEF7, INTS1, PTK7, PHF6, FLNA, HECTD1, FKBP15, DDX20, DCAF1, NOLC1, SEPTIN9, HNRNPK, DTD1, PUM1, CRKL, ANP32A, CARMIL1, REEP4, EDC3, RPS6, BAG6, PTPRA, KIAA0930, CHD3, RAB3GAP1, SRSF2, EIF6, FAM114A2, SF1, SSH3, BCAR1, ZC3HAV1, TKT, RANBP2, CTU2, UBAP1, EPB41L2, CANX, RAD23A, YAP1, TFG, RPS3, SRRM2, CHAMP1, STIM2, LRCH4, NFKB1, DOCK7, STAT3, UHRF1, PDCD4, BRD4, ARHGEF18, HSP90AA1, ERCC6L, LARP1, CUL4A, VPS35, NUCLEOLIN, SEC16A, CDC5L, CLUH, RPS6KA3

Column: 41467_2025_56303_MOESM7_ESM.xlsx-5_Response_groups_7A-B-C_gHCT-phHCT
Genes (67): MAPT, TWF1, TERF2IP, TRIM25, ITGA3, BAG2, DCK, EZR, HMGA1, NIBAN2, SLC16A3, CYB5B, NSUN5, NHERF1, DNMBP, GDA, RPL34, HSPB1, PARP4, TRIOBP, H1-4, LSR, SUMO2, TIAM1, HSP90AB1, TCF25, ARHGAP18, LIMA1, XRCC6, PNPLA6, PFKP, ESRP1, RSL1D1, LASP1, BCL9L, RPL14, HP1BP3, LMNA, CPNE3, NPM1, ARHGAP12, SHTN1, RPLP0, NFKB2, CD44, RPL31, RPL4, RPL17, AHNAK, S100A11, ITPRID2, PXN, RPLP2, PRKAR1A, ARHGAP29, GSDMD, RPL18A, SH3KBP1, ASPH, UGDH, SGPL1, ESPN, EPHA2, NAPRT, ITGB4, PLCB3, AKAP12

Column: 41467_2025_56303_MOESM7_ESM.xlsx-5_Response_groups_7A-B-D_gHEK_phNS
Genes (38): SND1, NUCKS1, PGRMC1, HTATSF1, DARS2, MTA1, EPPK1, SSB, MAP2K3, PAGR1, MAPRE2, SMC5, TUSC1, CCAR1, FNBP1, TACC3, SLK, RBM33, ZNF318, CHD8, MARCKSL1, SNW1, RNASEH2A, COASY, AFDN, HPRT1, HSPA1B, HUWE1, CKB, MAP1B, RANGAP1, IRS4, PDCD5, NBN, MARCKS, DDX23, MYH10, WDCP

Column: 41467_2025_56303_MOESM7_ESM.xlsx-5_Response_groups_7A-B-E_gNS-phNS
Genes (779): CDK7, CTPS1, HAT1, API5, PTPN12, ACAP2, ACSL3, PAPOLA, VCPIP1, SCAF8, THOC2, SDE2, UBL4A, MLLT1, DYNC1LI2, RBM39, BCL2L2-PABPN1, TRAFD1, CIAPIN1, UNK, SEC61B, KTN1, NELFB, MAVS, TERF2IP, MCMBP, DDX21, BPTF, CARS1, MTA3, DNAJC5, GART, NCBP1, PCBP2, XRCC6, FLAD1, CCT4, MIEF1, SGPP1, KGD4, CTTN, ABCF1, BAIAP2, PRRC2C, LAMTOR1, WAPL, TIMM8A, WARS1, KPNA2, NAA10, EEF2, RBM8A, EXOSC5, PDE12, SYMPK, TNIK, DIDO1, EIF3G, TRMT1, RASAL2, KDM5C, KLC3, TRRAP, LARP7, UNC45A, PSMD11, IGF2BP3, RB1CC1, PPA2, HTATSF1, HSP90AA1, SERINC1, EIF5, PALLD, EIF3J, TMX2, EIF4G1, ATN1, SZRD1, PAK2, CTNNB1, SEPTIN2, ZNF316, THUMPD1, MACF1, ATP2B1, RAD9A, U2SURP, CDK2, SCAMP3, FHOD1, SIPA1, ANKZF1, DOCK1, MAP2K1, WNK1, LRBA, TOM1, EIF3B, TBC1D5, RABEP2, SMARCA4, LIG1, TP53BP1, DYNC1H1, TXLNA, PDIA6, COG3, STK11IP, INTS3, HNRNPH1, PTDSS2, FOXK1, WDR4, PTGES3, AGAP1, ASAP1, SON, RPAIN, ABCC4, STMN1, DCUN1D5, BOD1L1, H1-10, NANS, SETX, AKT1S1, MLF2, SRGAP2, GEMIN4, CLCC1, TBC1D9B, ARHGAP1, SCFD1, SCLY, RPUSD2, WDR44, SEC16A, NASP, CIC, PBRM1, EIF3C, PARN, MIER1, DPY19L1, DCAF15, STRN4, SLC39A7, BSG, MCM3, DNAJC2, DNMT1, COPE, PDHA1, MAP2K4, SLMAP, ESYT1, SLC1A5, STK10, MAP3K7, PSMA6, PFKL, CANX, POU2F1, DENND4C, EIF3F, TRMT112, DNM1L, HECTD1, ECPAS, POLA2, BCL2L12, COPB2, PSMB7, BCL2L13, GORASP2, RBM26, SHMT2, MOCS2, VPS26B, NCAPD3, RETREG3, BBLN, GPN1, ASPSCR1, REPS1, REEP4, RAF1, USP10, LARP1, SNX4, SRRM1, THRAP3, ACTR8, PRKAA1, TSNAX, CFDP1, PDAP1, USP8, GAPDH, HSF1, MCM4, INTS8, FKBP15, IWS1, LEO1, STK26, AKAP8L, TFIP11, LRRFIP1, OSBPL3, DHCR7, MED24, PPP1CA, GOLGA5, EEF1B2, LUC7L, SMC4, PRPSAP1, STAT1, ESYT2, NCOA2, FTO, ARHGAP35, SET, BIRC6, HNRNPU, ANKHD1, NUP210, SLC35B2, WIPF2, ZMYND8, PABIR2, TRAPPC12, OSBPL11, SRSF2, DFFA, ATXN2L, USP15, PSMA3, PNP, ABI2, MTDH, CAMSAP3, RCHY1, NOP14, PAK4, SF1, GMPS, ILF3, CWC22, MON2, DDI2, DCP1A, ZNF768, FRYL, CXorf38, POLD3, CTR9, TBC1D22A, PUM2, DHX36, PRKAB1, RXRA, RFC1, PSMA2, EIF4ENIF1, SUPT6H, TARS1, INTS1, PI4KA, ADD1, CHAMP1, DKC1, DDX20, HLA-A, RAB1A, DSTN, IRF2BP2, PBDC1, PEA15, BLVRA, TCOF1, GPATCH8, ANAPC2, EIF2AK4, WASHC2A, EIF3D, SLC12A2, SLC29A1, PKN2, SRSF11, IREB2, STK38L, FASN, SSR3, BAP1, HMG20A, CHD4, TCEA1, EPB41L2, APIP, GTPBP1, GATAD2B, SNX1, PACSIN3, CAP1, ROCK1, HNRNPD, NCAPG, HNRNPA1, CBX3, PPAN, ALAD, ABLIM1, SCYL2, WDR77, PGAM1, GBF1, UBXN1, SLC16A1, CKAP4, NUFIP2, FAF1, RABGEF1, DNAJC9, DAXX, SEC62, PWP1, EIF5B, ARHGEF18, SNX3, TAGLN2, UBE2O, MYO18A, OSBP, BAG6, RAD23A, NDC1, TBC1D15, DMAP1, PPM1G, COPA, CDAN1, CCDC85C, PTBP1, BOLA1, EEF1D, MTMR2, FLII, LBR, TMX1, FBXO6, BCAP31, VDAC2, SLC3A2, TMF1, HDGFL2, HIRIP3, LIMA1, CARHSP1, PRRC2A, MEPCE, PNPLA6, MED8, SCRIB, KNL1, DIS3, UBA1, CALD1, PGM2, PGK1, SYVN1, MATR3, GMPR2, HDLBP, PARVA, EHD4, YEATS2, SACS, YBX3, RAVER1, OCLN, ATF7IP, CLEC16A, METTL14, PRKCA, YWHAE, TXLNG, SRSF6, ZC3HAV1, ABI1, CDK13, RABEP1, PHB2, GTF3C1, DYNC1LI1, TMPO, PAICS, WASL, WDR47, CUL3, HADHA, PPIP5K1, YTHDF2, PA2G4, SPAG5, SLC39A14, SNX2, MPZL1, ZRANB2, PEX14, DUSP9, ATR, U2AF2, ROCK2, EIF3K, TBC1D10B, TRIP11, PPP1R7, YTHDC2, CDS2, SNX17, ABCC1, MED12, PRKACA, TMEM201, NHLRC2, SAMHD1, ATP2A2, NUDC, NME1-NME2, BICD2, CCT8, NOM1, DUS2, PRKCD, UBR5, ARID1A, AKAP13, IRF3, ELAC2, PPP6R3, PIAS1, IGF2R, IGF1R, PUM1, RBM17, SKA3, SIRT6, CXXC1, ARHGEF2, ANP32B, FIP1L1, SSB, NRDC, DGCR8, TRIM25, UBAP2L, STX10, UBA6, ARHGEF7, FLNA, TJP2, HEATR6, CD276, NRF1, TMEM245, SPTBN1, YWHAQ, SBF1, FLNB, HSPA4, PFDN4, EIF2B5, ITGA5, DDX54, MSH6, RCAN1, STIM1, PSEN1, STX7, ZMYM4, VANGL1, ARPP19, PCYT1A, DDX24, GSE1, ACLY, RTN4, TOP2A, UFL1, HARS2, PGM1, LSM8, ENO1, LMNB2, KLC4, SLC20A1, NUP62, RANBP9, YBX1, EDC4, CEP55, NCAPH2, OTUB1, EXOSC9, OCIAD1, PRKAR2B, NUMA1, TELO2, EIF3H, ACIN1, NSFL1C, PRKAR2A, GTF2F1, GNL1, RBM12, RB1, RBM27, FOXP1, RBM4, MYBBP1A, TBCB, JUP, USP24, ARK2N, HERC2, SMARCC1, CTNNBL1, BCLAF1, HSPBP1, TSSC4, ZNF638, GTF3C3, DTD1, POLA1, KIF21A, MARK2, NKIRAS2, SLC4A2, PDS5A, CDK9, SMARCC2, DPF2, ZC3HC1, VAPB, GOLGA3, PPIL4, ARFGAP1, EPS15L1, ATL1, CD2AP, ZBTB21, UNG, TSC2, DESI1, SAP130, MFF, RPS6KA3, EIF4G3, RAPGEF2, MIA2, HDGF, STARD3NL, CEP85, DSN1, MED1, KIF15, SRRT, RBM7, SIN3A, SEPTIN9, NUP93, TOMM70, C9orf78, DCAF1, RPA1, DNPH1, CHORDC1, PSMA5, CCT3, HNRNPK, SIRT1, SRRM2, PROSER2, AFTPH, CD2BP2, PDPK1, CDK12, PTMA, HSPA8, USP14, CERS2, TRIM28, CDC23, TADA3, ACBD3, SF3A1, MAP2K2, MAP1A, TRIP12, PTS, CPSF3, NRBP1, UMPS, BRAP, ANP32A, NCOA3, ANAPC1, TPR, CAD, RPS8, FNBP4, PRKDC, CDC42EP1, KHSRP, ATP5F1B, LRRFIP2, RPS27, CSDE1, PCNP, CEP170, SRF, OTUD4, RING1, POLR1G, NUP188, BCR, RALBP1, SF3B2, MIA3, TSLIG2, EMD, EHD1, NAA15, ALDOA, ZCCHC8, IQSEC1, ZNF609, BRD2, ATG4B, CTNNA1, ARCN1, STIP1, DNAJC19, DBN1, TTLL12, HACL1, CNOT4, MMS19, DOCK9, SKP1, GRK2, ABL2, BRAT1, HGH1, LRRC47, ADAT3, SGTA, ZYX, CCNK, NCAPH, SNX12, KIF1C, KIF1B, CARMIL1, HS1BP3, TLK1, MAP3K4, NEK9, HACD3, CPSF6, PLA2G4A, BRAF, BABAM1, AP3D1, TRIM33, LSM14A, SMN2, QARS1, CLTC, ATP13A3, BBX, DLGAP4, SRP72, SPAG9, SLC19A1, PPP1R14B, SEC22B, RBM10, C2CD5, LMNB1, EIF4B, GRIPAP1, OGFR, TP53BP2, BUB1B, RRBP1, NUCLEOLIN, ZC3H15, RNF14, RBBP5, DYNC1I2, CTU2, WAC, FNDC3A, UBTF, RNF20, EI24, ERC1, RAD21, TPI1, WDR26, NUP153, VPS4A, UBR4, ABRAXAS2, C11orf58, SLC4A7, NAP1L4, PCBP1, PHKB, CCDC86, LDHB, VDAC1, PTDSS1, ANLN, CHLSN, RPRD1B, CSNK2B, METTL16, PRPSAP2, DHX9, TEX264, AP3B1, NPM1, KIF5B, MCM2, ERCC6L, DIAPH1, NT5C, MAT2B, HLCS, CDK1, SLC6A15, MAP7D1, ARFGEF1, MAGED2, RAN, ITSN2, PPFIA3, CCDC6, PAK1, MAPRE3, HECTD4, WFS1, AKAP1, SEC31A, LUZP1, PSMF1, ARHGEF1, RCC1, USP4, PGRMC2, ATG9A, PDCD4, POP1, DOCK7, NOTCH2, DDX39B, RPS2, SPTAN1, STT3B, MORC3, CHD3, DUT, GTF3C2, SEPTIN7

Column: 41467_2025_56303_MOESM7_ESM.xlsx-5_Response_groups_7A-B-F_gHCT-phNS
Genes (31): ACACA, HSP90AB1, SDAD1, TOE1, MAP4K5, DDA1, RPL12, CXADR, NPM1, EIF4A3, VCPIP1, PSMF1, FTH1, SPR, SH3KBP1, SUMO2, ITPRID2, BAG6, PXN, MMACHC, LIMA1, MET, PGM3, GPATCH8, YRDC, RPS6KA4, RRP1B, SUGT1, MEPCE, MBOAT7, MYO9B

Column: 41467_2025_56303_MOESM7_ESM.xlsx-5_Response_groups_7A-B-G_gHEK-phHEK
Genes (45): RNF113A, MARCKS, TXNDC9, MARCKSL1, IRS4, SLK, HTATSF1, TLE3, MICALL1, HSPA1B, PEX19, SSB, TP53, MMACHC, HEBP2, ZNF318, TLE4, AHSG, PSIP1, KCTD12, PGRMC1, SNTB2, PAM16, CAMK1, MAP1B, HUWE1, TACC3, TTC33, CHAF1A, KIF1A, UCHL3, LBR, BRD3, NUCKS1, AFDN, HTT, MTA1, HDAC2, TLE1, CSTF3, NASP, CKB, NEFM, MAPRE2, CCDC97

Column: 41467_2025_56303_MOESM7_ESM.xlsx-5_Response_groups_7A-B-H_gNS-phHEK
Genes (224): MED1, TP53, PPP2R5D, PDHA1, SLC4A7, CHEK2, YEATS2, MSI1, PCYT1A, PKN2, NCAPH2, WNK1, ABCF1, SF3B2, PELP1, XPO4, SYAP1, DLGAP5, POP1, RANBP1, LBR, ABL2, POP5, ARID1A, AKAP1, CDC42EP1, TMCO1, MYBBP1A, TMF1, CNOT3, SMC4, CHMP2B, SCAF4, MAGED2, KLC4, POLA1, FOXK1, CAP2, BAZ1A, GTF3C1, MCM6, RNF214, GATAD2A, CUX1, BABAM1, DENR, DPYSL2, MEA1, CHD4, ZMYM4, PLCG1, TSC2, NEK1, ARID1B, FOXO3, XPO6, INTS3, SKIC2, MAPRE2, MSH6, CHCHD3, OSTF1, TTK, CLASP2, KDM5C, HECTD1, NUP98, BOD1L1, KGD4, KNSTRN, CHAF1B, NPM1, TFIP11, STUB1, FUBP1, MAP7D1, TIMELESS, ZMYND8, MTMR1, EPB41L3, SRGAP2, BPTF, ARL3, EIF2A, SEC63, SLC16A1, FAM91A1, NCAPG, YTHDC2, TRIM28, WASHC2A, TMPO, HTATSF1, GTF3C2, TRIP12, MAP1A, CRK, RRAS2, MAPK12, CDK1, DNAJA1, HAUS6, HIRIP3, RO60, BACC1, BCLAF1, GPRASP2, SCFD1, GPI, STX12, MIA3, NUCLEOLIN, KTN1, POU2F1, ASH2L, STK10, BRD8, GGCX, APPL1, DIS3, GINS2, ABI2, VPS50, CAST, DNM2, CCDC167, LARP7, LRRFIP1, DKC1, IGF2R, ARHGAP35, TMEM115, CALD1, RAF1, YWHAE, FHOD1, VDAC2, PLA2G4A, EPS15, POLD3, RELCH, RNPS1, PABIR1, GTPBP1, DNAJC9, EPS15L1, PAK1, C17orf75, SETD1A, G3BP1, CTNND1, PSMD2, ARL2, PSAT1, VCP, CDK13, FANCD2, BCL2L12, NELFE, AKT1S1, CHTF18, RRM2, TSLIG2, BUB1B, BIRC6, ADD1, HDGFL2, BORCS5, UBAP2L, NF1, DUSP9, SRRM2, HECTD4, CLNS1A, TCOF1, NAP1L1, SLC6A15, CHAMP1, RBM39, CHD1L, GORASP2, U2AF2, ATR, RPP38, TAF6, CMTR1, RABEP1, PCBP2, PPM1G, KIF11, RIF1, PPFIA3, POLA2, SLIRP, SMARCA5, OCIAD1, POLDIP2, PIAS1, ACTL6A, TP53BP1, EIF4G3, BICD2, RB1, SEC31A, MCM3, PBDC1, MIA2, ATP11C, USP5, ATXN2, PPP1R7, PRCC, FANCI, PBRM1, TSC1, LMNB1, PEBP1, EIF3B, UBR4, ZRANB2, SERBP1, ZYX, LNPK, NUF2
